Gene lists read by software from the paper's tables and supplementary files (Rummagene). Names were converted to human gene symbols, whatever the organism studied; row order is not kept.

Genes (32): FTO, HIGD1C, RETN, TCF7L2, ABO, TRIB1, NPPB, CCK, NPC1, RHBG, ABCA1, LPL, HNF4A, APOB, STAB1, HFE, APOA5, VDR, HMGA2, PRPF31, NAT2, MLXIPL, CDKAL1, G6PC2, UMOD, PRKAG2, GCKR, KCNQ1, CETP, KLHL8, TGFBR3, GCK
Column: 12920_2021_961_MOESM1_ESM.docx-2-Mapped_Reported_Genes
Caption: to the degree to which they adhere to the corresponding dietary patterns. Additional file **1**  Additional file 1. Supplemental tables

Genes (100): STAB1, TGFBR3, RHBG, ABCA1, CYP26C1, CELSR2, NAT2, PDILT, CYP26A1, GNAS, IGF2, ERBB3, SORT1, CDKN2B, KLK15, PDE3A, LPL, PTGDR, NUP93, PRKAG2, CDKAL1, BDNF, CALM2, ISCA2, TNXB, RETN, PKN2, TRPC4AP, NPC2, ABCB11, SURF6, TRIB1, FADS2, IKZF4, H4C3, HERPUD1, FADS1, KYAT3, ABCG2, ACAN, BCL7B, PBX4, MYH7B, TCF7L2, SLC12A3, RELA, ADCY9, APOA5, ATF6B, HFE, CAPZA1, VPS37D, EDEM2, MOV10, CLCN6, TBL2, LGR5, CILP2, BCL2, ST7L, PRPF31, CDKN2A, BCL2A1, GIPR, SIPA1, BAZ1B, GCK, NPPB, KCNQ1, LIPC, ALDH1A2, MLXIPL, G6PC2, INS, NCAN, KLHL8, LCAT, PROCR, HNF4A, MLXIP, GSS, PSRC1, CCK, MTHFR, HMGA2, ABO, APOB, GCKR, PKD2, HIGD1C, RHO, VDR, UMOD, ADIPOQ, FTO, PPARG, CLEC16A, CETP, SYN2, TSPAN8
Column: 12920_2021_Article_961.nxml--Gene_symbol
Caption: insulin (70.9%), and fatty acid elongation with FAD1 (38.8%) and FAD2 (60.1%). See Table **4**  Abbreviations of gene symbols and their namesABCA1ABCB11ABCG2ABOAC9ACANACOADIPOQALDH1A2APOA5APOBAS1ATF6BBAZ1BBCL2BCL2A1BCL7BBDNFCALM2CAPZA1CCBL2CCKCDKAL1CDKN2ACDKN2BCELSR2CETPCILP2CLCN6CLEC16ACYP26A1CYP26C1EDEM2EosERBB3FADS1FADS2FTOG6PC2GCKGCKRGIPRGNASGSSHERPUD1HFEHIGD1CHIST1H4CHMGA2HNF4AIGF2IGF2ASIKZF4INSISCA2KCNQ1KCNQ1OT1KIAA0350KLHL8LCATLGR5LINC02702LIPCLPLHLA Class IIIMIR499AMLXIPMLXIPLMOV10MTHFRMYH7BNAT2NCANNPC2NPPBNUP93PBX4PDE3APDILTPKD2PKN2PPARGPRKAG2PROCRPSRC1RELARETNRHBGRNA5SP483RNU6-407PRP11RP11-356I2.2RP4SIPA1SLC12A3SNORD56SORT1ST7LSTAB1SURF6SYN2TBL2TCF7L2TGFBR3TNXBTRIB1TRPC4APTSPAN8UMODVDRVPS37D

Paper: PMC8088631
